Paper: PMC7131892 (part 215 of 222)
Gene lists read by software from the paper's tables and supplementary files (Rummagene). Names were converted to human gene symbols, whatever the organism studied; row order is not kept.

Column: NIHMS1554664-supplement-Sup_DataSet_6.xlsx-GO_Astro_MS-Unnamed_138
Genes (36): ARL8B, ASTN2, ATP1B2, BCL2L1, BIRC6, BTBD8, CAT, CDT1, CHRNB4, CXCL3, DHCR24, FBXL5, FLRT3, GSX1, HMGCL, KCNIP1, KCNK3, KIF21A, MECR, MRNIP, MSH3, MYOCD, NHERF1, NPRL2, NTMT1, ORM2, PIK3CD, PPARG, RAB11FIP4, SEPTIN2, SH3RF2, SHTN1, SOCS3, SPOP, TLR4, VGF

Column: NIHMS1554664-supplement-Sup_DataSet_6.xlsx-GO_Astro_MS-Unnamed_139
Genes (36): ANKRD49, ATP6V1A, BCAS3, COPB1, DCC, FLRT2, GAS2L3, IFNB1, IL2, KCNA4, KCNA5, KIF3A, KMT2A, LAMTOR1, LAMTOR5, MIS12, MKI67, MYO6, NSUN4, NXNL1, ONECUT1, ORM1, OVOL2, PARD3B, PTEN, RAB3GAP2, RAD50, RNF11, RNF111, RPL5, SCP2, SLC35D1, SYK, TAL1, THBS1, WBP2

Column: NIHMS1554664-supplement-Sup_DataSet_6.xlsx-GO_Astro_MS-Unnamed_140
Genes (36): ADAM30, AP2A1, ATP6V0E1, CNR1, CTH, DARS2, DHCR7, DPF2, EIF4G1, ELSPBP1, FAF1, GREM1, HSPG2, ITGAV, KATNB1, KCNJ14, KLF13, LDLR, MKKS, NFIA, PHF13, PLA2G4A, PLAU, PRNP, RASGRP1, RNF166, RPS3, SEMA4D, SEPTIN2, SNX25, SYT5, TRIM67, TUBG1, UGT1A1, VIPAS39, WWP1

Column: NIHMS1554664-supplement-Sup_DataSet_6.xlsx-GO_Astro_MS-Unnamed_141
Genes (36): ADGRE5, AKAP7, AP4B1, ATP6V1A, BST2, CCN1, CFHR1, CRYZ, CTH, DIAPH1, DOCK7, FASTKD2, FSHR, GIPC1, GP1BA, IGF2R, INCENP, KCNK4, KIF1A, KIFC3, MBD2, MTX1, NRN1L, OXSR1, PIKFYVE, PPARGC1A, REL, SIN3A, SLC3A2, SP3, SP7, SPPL2A, TCF15, TRIM32, UBE2Z, VPS26B

Column: NIHMS1554664-supplement-Sup_DataSet_6.xlsx-GO_Astro_MS-Unnamed_142
Genes (36): ABCC5, ADAM15, BHLHE40, BUB1, CAMTA1, CASQ2, CCR9, CDC20, CHORDC1, CRB3, CREB1, CTSL, ESRRB, HAO2, IL12A, INS, KBTBD4, KCNB2, KCNH6, KIF2B, LRP1, MTR, NEUROD1, PAQR8, RASSF9, SEMA7A, SOCS1, STAM2, TEX12, TOMM20, UBR1, VPS4A, VTI1A, WNK4, WNT7B, YIPF2

Column: NIHMS1554664-supplement-Sup_DataSet_6.xlsx-GO_Astro_MS-Unnamed_143
Genes (36): AMFR, CBL, CEBPB, CENPX, CNP, CXCL9, DCTN4, DNAH1, FKBP1B, FOXO3, GJA1, GRHL1, HIP1R, HNRNPU, HP, HTRA2, IDE, INKA1, KMO, LGALS9, LRRC55, MROH2B, MTR, NPPA, NSL1, OSTN, PPT1, PYGO2, RNF114, S100A7, SDC4, SIX1, SNX14, SREBF2, STAT5B, TPGS1

Column: NIHMS1554664-supplement-Sup_DataSet_6.xlsx-GO_Astro_MS-Unnamed_144
Genes (35): ACOT2, AKR1A1, AP1G2, ARNT2, ATP6V1E1, BCL2L1, BUB3, CCNB1, CENPF, CLU, DNAH6, EFNA3, ENPEP, EVA1A, GALNT15, HECTD3, HIPK3, ITSN2, KCNE3, KCNH8, KCNIP2, KMO, LIF, LIG4, MAP3K7, MCOLN2, MLXIP, MYCN, MYO1F, NRG3, NUDCD2, SDC2, STX16, UBE2J2, ZC3H12A

Column: NIHMS1554664-supplement-Sup_DataSet_6.xlsx-GO_Astro_MS-Unnamed_145
Genes (35): ABCA5, ABCB6, ABCD3, ACADM, ACKR3, AHNAK, ALG10B, ARL8B, CD27, CD63, CHMP3, CORO1C, DDC, DLST, ESCO2, GOT1, GPR183, KCNQ3, KIF14, LEP, MED27, MMS19, PDE3A, PEX14, PODXL, PTK2B, RAX, RELA, RNF168, RNF6, RTN4RL1, SLC34A1, SMURF1, TOMM5, VAMP2

Column: NIHMS1554664-supplement-Sup_DataSet_6.xlsx-GO_Astro_MS-Unnamed_146
Genes (35): ALDH6A1, ANO6, BMPR2, BNIP3, CCND2, CSRNP2, DLG4, DNAJB9, EFNB2, ESRRA, ETS1, GRIA2, HEXIM1, ITGAM, KCNJ12, KIF2C, LTV1, MED11, MFGE8, MTBP, OVOL1, PCYOX1, PIP4P2, PRKAG3, PROX1, PSRC1, SART1, SDHB, SLIT2, SMO, TTN, TUBG1, TWIST1, VMA12, WDR82

Column: NIHMS1554664-supplement-Sup_DataSet_6.xlsx-GO_Astro_MS-Unnamed_147
Genes (35): AGFG1, ANO1, CD164, CDCA8, CEBPB, CLCF1, EHF, FMN2, FOXM1, HERC2, HMGCL, HOXD11, IQGAP1, ITGB1BP1, KCNA2, KCNJ5, KCNK12, MSH6, MTHFD1L, OPTN, OSBPL9, PDCD6, PITX2, PLA2G1B, RAB3GAP1, RPL23, RTN4RL2, S100A8, SFRP2, SNAP25, STAT5B, SYNE3, SYT3, SYVN1, VPS37A

Column: NIHMS1554664-supplement-Sup_DataSet_6.xlsx-GO_Astro_MS-Unnamed_148
Genes (34): APOA1, ATP5PB, ATP6V1B1, BOK, CATSPER1, CBFA2T3, CEP162, CHP1, DUSP16, EML4, GALE, HOXD13, ITGAX, KCND2, KCNJ10, LRP1, M1AP, MRPS14, NKX2-1, NMNAT2, PDGFD, PLXNA4, PRIMPOL, PRKAA1, PTK2B, RAB11FIP5, RAX2, RSPO3, SENP5, SYT11, TNKS, TRIM58, VASP, ZNF683

Column: NIHMS1554664-supplement-Sup_DataSet_6.xlsx-GO_Astro_MS-Unnamed_149
Genes (34): ACY3, CD28, CDC16, CDH13, CDK9, CDKN1B, CGAS, CHRNA2, DCTN2, ELOVL4, ESPL1, FLRT3, FOSL1, KCNG2, KCNH7, MTX3, MYH15, NOTCH1, NPAS4, P3H1, PFKFB2, PMF1, PRKAR1B, S1PR1, SLC30A2, SYT4, TMBIM1, TMEM59, TP53AIP1, TTF2, TWF2, TWSG1, VPS4B, ZSWIM2

Column: NIHMS1554664-supplement-Sup_DataSet_6.xlsx-GO_Astro_MS-Unnamed_150
Genes (34): ADAM12, ADRA1A, ALDH8A1, C4BPA, CEP350, CKAP5, DDA1, DLL4, EGR3, ESRRB, FMN1, FOSL1, GNAL, KASH5, KCNE1, KIF21B, KLF4, LRRC66, MITD1, MTARC2, MTERF2, NTS, PRM1, PTGER4, PTPN6, QSOX1, RNF149, RRAS, SAP30L, SLC14A2, SLC24A3, SNCA, TGFBRAP1, ULK1

Column: NIHMS1554664-supplement-Sup_DataSet_6.xlsx-GO_Astro_MS-Unnamed_151
Genes (33): ADGB, ADM, AJUBA, C4BPB, CD1E, CENPS, CKAP2, DCST1, DSTYK, ERG28, ESRRB, ETV4, FLRT1, HELLS, INCA1, KCNJ8, KCNQ5, KIF17, LIAS, MIEF2, MYC, MYO10, OR56A1, PARK7, PIK3CD, RAD21, RUVBL1, SCYL2, STK38, SYCE2, TNFRSF11A, UBE4B, ZFPM1

Column: NIHMS1554664-supplement-Sup_DataSet_6.xlsx-GO_Astro_MS-Unnamed_152
Genes (33): AGO2, AIF1L, ALKAL1, APPL2, ATP6V0B, C3AR1, CTDNEP1, CYP20A1, ELAPOR1, ELOVL3, FUT7, GPER1, IL18, KCNIP4, KCNJ2, KL, LAMA5, MEIOB, MIEN1, MTERF4, NHLH2, NUP43, ODF2, OR5T1, PHACTR1, PLD6, RCC2, RNF25, SELENOS, SNF8, SYBU, SYT6, TFAP2A

Column: NIHMS1554664-supplement-Sup_DataSet_6.xlsx-GO_Astro_MS-Unnamed_153
Genes (33): ABCD3, ARFGEF3, ATP4B, BTBD3, CCL11, CDK5RAP2, FBXO40, FLVCR2, GAS2, GOT1, JUN, KCNK15, LAMTOR2, MIGA1, MRPS2, NUMB, NUP214, PDE3B, POU2F3, RNF114, SATB1, SGO2, SKA2, SLC9A9, SORT1, SPRED2, STAC2, SVEP1, TEX14, TRIM28, VPS11, VPS36, ZSCAN2

Column: NIHMS1554664-supplement-Sup_DataSet_6.xlsx-GO_Astro_MS-Unnamed_154
Genes (33): ABL2, ALDH6A1, BTBD2, CNOT1, CRB1, DEAF1, GATA2, HHEX, ITM2B, KCNIP1, KCNK17, KCNK18, KIF14, KIF3A, LCK, LEPR, LRRTM3, MAP2K2, MRM2, MTHFD1L, NCAPH, NSD1, OLR1, PHACTR2, RNF180, RPS3, SMAD6, SPAG8, SPICE1, SPX, SS18L1, SYNE4, VPS28

Column: NIHMS1554664-supplement-Sup_DataSet_6.xlsx-GO_Astro_MS-Unnamed_155
Genes (33): ACADS, APBB1, ARID3B, CARF, COQ6, DDX59, DPY19L2, DSG1, EML3, EPHX2, HSPBP1, IFNE, KCNA4, KCNJ11, KNTC1, LRRC3C, MED30, MFN2, NIPBL, NUMA1, PANK2, PPP2R5D, PTPN12, RAC1, RARA, SOX9, SQSTM1, STING1, TENT4B, TMED7, TRPM8, UBP1, VEGFB

Column: NIHMS1554664-supplement-Sup_DataSet_6.xlsx-GO_Astro_MS-Unnamed_156
Genes (33): ABHD17C, AGAP3, ATP10B, CAT, CBLIF, CD300LG, CDC42EP1, CEP43, CREB3L2, DDAH1, DST, DUSP22, EXOC8, GGA3, GOT1, GRSF1, IFI6, KCNJ14, LEF1, MAP2K5, PRM3, PTTG1, RAB5A, RDH10, RNF183, SLC24A5, SMAD3, SNN, SOCS1, STX11, SUMO3, TNFRSF10D, TSFM

Column: NIHMS1554664-supplement-Sup_DataSet_6.xlsx-GO_Astro_MS-Unnamed_157
Genes (33): ABCG2, AKAP9, BMAL1, BRI3BP, BTRC, C5AR2, CCNL2, CHAF1A, CHMP4C, EPHA5, EPX, ETV6, FYCO1, IKZF1, IL1B, ITGB4, JAKMIP1, KCNK4, KCNMB2, LIAS, MAPKBP1, NNT, NUS1, PDS5A, RAB11FIP5, RAC2, RRAGC, SARDH, SOX1, STAT5B, TNP2, VPS45, ZFP36L1

Column: NIHMS1554664-supplement-Sup_DataSet_6.xlsx-GO_Astro_MS-Unnamed_158
Genes (33): AEBP2, ANXA1, BCL2L11, CAV3, CHPF, CRY2, CUL5, DNAH7, ERCC6, FLNC, GCSAM, GLRA1, GPSM2, HDGFL2, HMGCR, HNRNPR, IKZF1, KDM6B, KDR, LGALS8, MCMDC2, MON1A, MTARC1, MYOG, NKX2-5, NUSAP1, PPP1CC, RAD21, RNF122, SLC9A8, STAM, STX6, THY1

Column: NIHMS1554664-supplement-Sup_DataSet_6.xlsx-GO_Astro_MS-Unnamed_159
Genes (33): AKR1D1, ANXA11, ARHGAP22, ATP5F1E, ATP6V0B, BECN1, C14orf39, CAT, CCNB1, CCT8L2, CD36, CENPP, CETN3, CHMP4C, DYNC2I2, FIGLA, GNA12, GPAT2, H3-4, IL40, IRGM, KCNB2, KDELR2, KIF23, LEP, PDE4D, PDX1, PRKCA, RAG1, STARD13, SUN1, TLR4, YWHAH

Column: NIHMS1554664-supplement-Sup_DataSet_6.xlsx-GO_Astro_MS-Unnamed_160
Genes (33): ADORA2A, AKTIP, CALR, CNGA1, ECD, EDEM1, ESR2, FOXL2, GAD2, GALR2, GEM, GNRH1, HAUS2, IFNA2, KIF13A, KRAS, LIAS, MCEE, MIP, NEIL2, PALLD, PHF2, PIP4P1, PPP1CC, PPP2CA, PTPA, RBPJ, SEPTIN7, STRADA, STX12, TICAM1, WNT7A, YES1

Column: NIHMS1554664-supplement-Sup_DataSet_6.xlsx-GO_Astro_MS-Unnamed_161
Genes (32): AJUBA, ANO6, ATP1B2, BMI1, CCSAP, CISD1, CLTA, CTSD, EPHB1, KCNK1, KCNU1, KIAA1586, LPGAT1, MACROH2A1, MEIOC, METTL16, MYCN, NCAM1, OR56A4, PDE2A, RNF138, SEMA4A, SIRT5, SKA3, SORL1, TCF12, TOR1A, TUBGCP4, UVRAG, VPS39, VPS4B, WT1

Column: NIHMS1554664-supplement-Sup_DataSet_6.xlsx-GO_Astro_MS-Unnamed_162
Genes (32): ABRAXAS2, CALR, CHRNA10, CLOCK, CNN1, EDAR, FGF18, GOT2, IL27, KAT2B, LRRC55, LRRK2, MLH3, MS4A2, MYBPC3, NCOA2, NRIP1, P4HA1, PFKFB2, POLR3D, RMDN3, RNF181, SKA1, SLC12A8, SLC2A8, SP1, SPPL2A, STK11, SYCP1, UBXN6, ZFP36, ZWINT

Column: NIHMS1554664-supplement-Sup_DataSet_6.xlsx-GO_Astro_MS-Unnamed_163
Genes (32): ABCD4, ACADS, ACSL3, AQP1, CIT, FMN2, FUT7, GIMAP5, HDAC3, ITGB1, KCNA5, KCNQ3, KDR, KIF11, LMO7, MRPS7, MYBL1, NDEL1, NECTIN2, NODAL, PRKAG1, PRKAR2A, RILP, SCARB2, SPN, SPOUT1, STX17, TBX3, TMEM129, UBQLN1, USP3, VAMP8

Column: NIHMS1554664-supplement-Sup_DataSet_6.xlsx-GO_Astro_MS-Unnamed_164
Genes (31): ACTN4, ADIG, AHI1, ALKBH7, ATAD2B, CD226, CENPW, DBH, EIF2AK4, GIPC1, GK2, GNAI2, IFNA1, KCNJ12, KIF20B, MLLT3, MYO1E, MYO7A, OS9, PLCB1, PLK1, PPARA, PTGIS, RABEPK, SAXO1, STBD1, TRPM4, UBE2V2, VPS37B, WDR81, ZFHX3

Column: NIHMS1554664-supplement-Sup_DataSet_6.xlsx-GO_Astro_MS-Unnamed_165
Genes (31): ARPC1B, ATP5IF1, CDK2, CEBPB, CLPP, CREB3L1, DCTN1, FER, HECW2, HEY2, IDE, IL33, KCND2, KIF5A, LCK, LONRF2, MDM2, MEI1, MITF, MTRR, NLRC5, NPRL2, NTRK1, PTGIS, RAB15, RAB3GAP2, SLCO2B1, TDRKH, TOMM7, VPS13C, VPS37C

Column: NIHMS1554664-supplement-Sup_DataSet_6.xlsx-GO_Astro_MS-Unnamed_166
Genes (31): ABCC11, ASTN1, BOD1L2, CBFA2T3, CBLB, CDT1, CENPE, DNAJB2, GOT2, IRF8, KCNH7, LIMK2, MDM2, MESP2, MRPS26, MTRR, PAK4, PDE4B, PML, PNP, RDX, RNF34, SFTPC, SLC34A1, SP3, TOMM20L, TUBA1B, VPS4B, WHAMM, XDH, YIPF3

Column: NIHMS1554664-supplement-Sup_DataSet_6.xlsx-GO_Astro_MS-Unnamed_167
Genes (31): AKAP12, CISH, CKS2, CLU, DUOX1, FIGLA, IL12A, IL1B, KIF18A, MARCHF5, MIS12, MYOCD, NEDD1, PIAS3, PINX1, PIP5K1C, PLSCR1, PRDX5, RELA, RNF139, SCAMP2, SH3BP4, SIRT5, SLC24A3, SYTL2, TIAM1, TMEM123, TOX, USP44, WASF2, WNT10A

Column: NIHMS1554664-supplement-Sup_DataSet_6.xlsx-GO_Astro_MS-Unnamed_168
Genes (30): ADRA1A, BCR, BNIP2, CAP1, CNGA4, CR1, CTNNB1, DYNC2LI1, ECPAS, EIF4G1, FARP1, FURIN, HOXB13, INSIG2, KCNQ5, LDLR, MTF1, MTOR, MYO1E, NCOA3, NOC3L, NQO2, NSG1, OSBP2, PCDH8, PMS2, RAB1A, SH3RF3, TP53, TRAP1

Column: NIHMS1554664-supplement-Sup_DataSet_6.xlsx-GO_Astro_MS-Unnamed_169
Genes (31): ABCG5, APOE, CNR2, CUZD1, DERL1, DNAI1, FEN1, GRAP, IFNA7, KCNIP4, MOCS1, MX1, MYBL1, NFIC, NR1D1, OPA1, PIK3CA, PLEK, PMF1-BGLAP, POPDC3, RNF26, RPL27, RUNX1, SEPTIN12, SFTPB, SH3GL3, SPRY2, STAMBP, STAT5B, TRMT5, ZNF292

Column: NIHMS1554664-supplement-Sup_DataSet_6.xlsx-GO_Astro_MS-Unnamed_170
Genes (30): APOD, ASL, ATP4B, CCIN, CHTF8, CPT1B, DDX54, DLG4, DPYSL5, ECHS1, EREG, ERRFI1, FNIP1, GOT2, IL33, KATNB1, LEMD3, LITAF, PELI3, PPFIA1, PRDM15, PRKG2, SETDB2, SHC1, SLC40A1, SNX9, THY1, TOM1L1, VAMP5, VPS26A

Column: NIHMS1554664-supplement-Sup_DataSet_6.xlsx-GO_Astro_MS-Unnamed_171
Genes (30): APH1B, ATP1A4, ATP7B, DYNC1I1, EDN2, ENPP3, FOXH1, IL1B, KCNK18, LTC4S, MAP2K1, MSL2, NCOR1, NR1D1, OPTN, PARK7, PAX5, PLAA, PSMB11, RAC1, RGS14, S100A14, SESN2, SHROOM3, STYXL1, TBX19, TNS4, VPS53, ZNF683, ZPBP2

Column: NIHMS1554664-supplement-Sup_DataSet_6.xlsx-GO_Astro_MS-Unnamed_172
Genes (30): AP1AR, ASH1L, ATG101, ATP5F1E, ATP5IF1, BUB1, CCM2, CHP1, CLTC, ENPEP, IFNA14, ITGB4, KIF2B, MTERF1, NANOS3, PARM1, PGM5, PIN1, PLA2G5, PLXDC1, POLE, POU2F1, PRMT1, PRTN3, QTRT1, RNF38, SPART, STARD9, TCF4, UBE2C

Column: NIHMS1554664-supplement-Sup_DataSet_6.xlsx-GO_Astro_MS-Unnamed_173
Genes (30): CENPX, CHD6, CLTC, COPS4, DSC2, FLOT2, FTCD, GAD1, GADD45A, GFER, GNAI1, IFNA17, KCNJ11, KIF25, LRP5, MMP1, MPST, NANOS2, NDFIP1, NEDD1, NKX2-1, PCSK9, RAG2, RASA2, RMC1, RNF144B, RORB, RORC, SYNJ2BP, ZNF354B

Column: NIHMS1554664-supplement-Sup_DataSet_6.xlsx-GO_Astro_MS-Unnamed_174
Genes (30): ALDH1A2, APP, ARRB1, ATG4C, CFAP157, DCTN4, DDX27, GATA2, GJB3, GNA14, IL10, INO80, MAFB, NFAM1, NPC1, NSG2, P2RX4, POR, RFX5, RGS2, SEC31A, SLC24A5, SRC, SYCE1, TAL1, TCHP, TRAF6, TRIM21, TST, VDAC1

Column: NIHMS1554664-supplement-Sup_DataSet_6.xlsx-GO_Astro_MS-Unnamed_175
Genes (29): ATP8A1, CAPNS1, CDO1, CGB7, CREB3L4, DUOX2, E2F4, FIS1, IFNA4, JTB, KLF4, KNSTRN, MAPK15, MOS, MPRIP, MRPS12, PPAT, RACGAP1, RGS4, RNF121, SH3GL1, SLC9A8, SPN, STX8, TGFA, TIAM1, TRIM22, UBE2O, USO1

Column: NIHMS1554664-supplement-Sup_DataSet_6.xlsx-GO_Astro_MS-Unnamed_176
Genes (30): ANAPC2, ANKRD13D, BECN1, CBFA2T3, CEP170, DGCR8, E2F8, EEF1A1, FZD5, GATAD2B, GBP1, IFITM3, IRAK4, IVD, KCNH3, KEL, KIF26B, KRAS, MUS81, MYC, ONECUT3, PRKAA1, RHCG, SDCBP, SEC24B, SRC, TLR9, TNRC18, TOMM6, WRNIP1

Column: NIHMS1554664-supplement-Sup_DataSet_6.xlsx-GO_Astro_MS-Unnamed_177
Genes (29): ABCC10, ANGPTL3, APP, ARL8A, ATG14, DDIT3, ERBB2, GAD1, GAMT, HECW2, KCNMB4, MRPL34, MS4A1, PHB2, PIMREG, PIWIL2, PPP1R8, PRKDC, PROK2, RNF152, RRAS2, S100A9, SIRPA, SSBP2, TFAP2A, TNKS, TSHZ2, VAMP1, WWP2

Column: NIHMS1554664-supplement-Sup_DataSet_6.xlsx-GO_Astro_MS-Unnamed_178
Genes (29): ADAMTS9, APOC1, APP, BBS7, CCNT1, CCT8L2, CHMP6, CIAO1, CLASP2, DEFA1, EBF2, FOXF2, HSPBP1, IHO1, IVD, KCNK1, NDUFA10, NFIB, NUMB, PEX6, SATB1, SNX27, SPPL3, STON2, TNFAIP3, TRIM72, UBA52, WDR24, YTHDF2

Column: NIHMS1554664-supplement-Sup_DataSet_6.xlsx-GO_Astro_MS-Unnamed_179
Genes (28): ANKRD53, ANXA1, CEBPD, CHRND, CKLF, CNGA1, CPTP, CTSK, DNAH8, DOHH, EDEM1, KIF15, LDLRAP1, LEMD3, MIS18BP1, NCAN, NR6A1, RNF185, RUVBL2, SCAMP2, SLC2A5, SULF1, TICAM1, UBE2B, UBE2U, VPS37D, ZC3H12A, ZNF830

Column: NIHMS1554664-supplement-Sup_DataSet_6.xlsx-GO_Astro_MS-Unnamed_180
Genes (29): ABCC4, ARIH2, ATG4D, ATP1B1, CEBPA, CYP2E1, EMC6, ESYT3, FURIN, IFT172, INPP5B, ITGB1BP1, KCNH1, MAP9, MAU2, MIF, NOTCH1, NUPR2, PGAM5, PITX2, PKP4, PRICKLE1, PUM1, PXDN, SCN2A, SLC38A9, STK39, TES, UBE2C

Column: NIHMS1554664-supplement-Sup_DataSet_6.xlsx-GO_Astro_MS-Unnamed_181
Genes (28): ADCY10, AGGF1, BBS7, CDC16, CENPS, CGB8, CHID1, CLTC, CUL4A, CYP2E1, DYNC1LI1, FCER1G, FKBP15, FLNB, HOXB7, KDR, KIF25, KIF6, LYN, MORF4L1, MTRFR, NACC2, NOS1AP, OSBPL2, RAB13, RNF138, SCN7A, UBE2N

Column: NIHMS1554664-supplement-Sup_DataSet_6.xlsx-GO_Astro_MS-Unnamed_182
Genes (27): ACSS2, APC, ARL8A, ASS1, BIN1, BOD1, CCNE2, DDX31, EIF2AK4, ESM1, FRAS1, HBZ, ITGB3, KCNU1, KIF27, LMO7, MITF, MYCBP, PML, RAB40B, REN, RNF186, SCUBE1, SET, SLC17A8, SNX9, ZEB1

Column: NIHMS1554664-supplement-Sup_DataSet_6.xlsx-GO_Astro_MS-Unnamed_183
Genes (26): CARMIL2, CASP1, CATSPERZ, CHMP2A, DCDC2, DET1, ERCC4, F2R, FANCM, GGT7, IDO1, LCP1, MCCC2, PTPA, RAB5A, SHROOM3, SLC12A8, STRBP, SYTL1, TCF7L2, TLR3, UBQLN1, VPS13C, WDPCP, XRCC3, ZNRF2

Column: NIHMS1554664-supplement-Sup_DataSet_6.xlsx-GO_Astro_MS-Unnamed_184
Genes (26): ACSS2, AQP1, AZIN2, CHRNA1, CPO, DHX30, DYNC2I1, DYNLT1, EML5, GID4, H1-0, HACL1, ITGB2, LATS1, LEF1, MAP3K7, MARCHF1, NKX6-2, PPP4R4, RMI2, RNF41, SLC9A9, SNX6, TERT, TNS3, ZGLP1

Column: NIHMS1554664-supplement-Sup_DataSet_6.xlsx-GO_Astro_MS-Unnamed_185
Genes (26): ABRAXAS2, AOC3, ARRB2, ATP13A4, CHMP1A, CHMP6, CXCR5, EGF, FGD2, FKBP1B, FXYD1, HAUS6, HCN4, HEY1, IDO1, MRPL35, NCOR2, OSMR, POU4F2, PRR5L, RAC1, RAD21L1, SH3BP4, SLC2A4, SYPL2, ZNRF3

Column: NIHMS1554664-supplement-Sup_DataSet_6.xlsx-GO_Astro_MS-Unnamed_186
Genes (25): ACLY, ANXA2, CDC26, CEP295, CHRNB2, CIB2, CLVS2, COQ3, CSNK1D, DUSP1, FLI1, HELB, LACRT, MAP1S, NR1H2, RAB11FIP4, RPS3, SCARB2, SEC24B, SHH, SLC30A5, SNAPIN, TCF4, TRAIP, UTP14C

Column: NIHMS1554664-supplement-Sup_DataSet_6.xlsx-GO_Astro_MS-Unnamed_187
Genes (24): ACLY, AOC2, ARK2C, ARPC5L, CCR5, CEP57, CHMP2A, CHTF18, DND1, EGFR, GRSF1, HGS, HHEX, HORMAD2, INCENP, MASTL, MDM2, NOS3, PPA2, PRICKLE1, SNAP47, TOP2A, UBE2F, ZNF431

Column: NIHMS1554664-supplement-Sup_DataSet_6.xlsx-GO_Astro_MS-Unnamed_188
Genes (25): ALOX15, ATG4D, ATP6V0D2, CNIH3, DNAJC15, DSN1, FBXO15, FMO5, HDGFL3, HES5, LGR5, MACF1, PCDHGA4, PMEL, PPP3CA, PRKAB2, RAN, RC3H1, RIDA, RNF212, SLC26A7, SYK, TLN1, UBE2G2, ZIC1

Column: NIHMS1554664-supplement-Sup_DataSet_6.xlsx-GO_Astro_MS-Unnamed_189
Genes (24): AKT1, ATP6V0D2, CGB1, DNAJB2, ERAL1, GCH1, GNG3, HNRNPU, HSPH1, LAMP1, LATS2, MCMDC2, MTDH, NCOA6, NDEL1, NPFF, PDX1, SDCBP, SESN2, SGPL1, SMARCA4, SYT2, UBOX5, VPS4A

Column: NIHMS1554664-supplement-Sup_DataSet_6.xlsx-GO_Astro_MS-Unnamed_190
Genes (25): ACVRL1, ANPEP, ATP5IF1, C14orf39, CALCOCO2, CEBPG, DAP3, DDC, JAK1, KCNH5, KIF7, MAGI2, MAL2, MEI4, MYH10, NEK7, PER2, PEX1, PRMT6, RAB5A, RDX, RPL11, SLC39A4, SOCS2, ZNRF1

Column: NIHMS1554664-supplement-Sup_DataSet_6.xlsx-GO_Astro_MS-Unnamed_191
Genes (25): ADCYAP1, ATP6V1F, CC2D1B, CRB2, DAB2IP, DMGDH, DUSP4, ECE2, GFAP, GREM1, KIF23, KMT2B, KRT71, LAMTOR1, MMACHC, MZT2B, NBR1, PLK1, PRKAA1, PSMA5, RRS1, SPART, TOP1, UBE2H, VCAM1

Column: NIHMS1554664-supplement-Sup_DataSet_6.xlsx-GO_Astro_MS-Unnamed_192
Genes (24): ARRB2, ATP6V1E1, BCAN, CLN3, COP1, DGLUCY, E2F4, GABPA, GCNT3, HAUS1, IL33, ITGA11, KCNJ3, KRT1, LRRCC1, MUTYH, MYO1A, MYO1B, NOTCH1, RCC2, RNF220, SNCA, TARDBP, VPS51

Column: NIHMS1554664-supplement-Sup_DataSet_6.xlsx-GO_Astro_MS-Unnamed_193
Genes (24): ANTXR2, BATF, EIF4A3, HNRNPU, INO80, KGD4, LRRK2, MAP1A, MAPK8IP1, MEIOC, MICAL2, NHLRC1, NKD2, NUMB, RBPJ, RNF144A, RNF144B, RPLP1, RPS27A, SERINC3, SLC5A12, TBC1D5, TPM1, ZGLP1

Column: NIHMS1554664-supplement-Sup_DataSet_6.xlsx-GO_Astro_MS-Unnamed_194
Genes (23): ADAM10, ATP1B2, BHMT2, CCNB1, CRY2, DNAAF1, EBF2, ELP3, GBX2, LITAF, MAPK15, MAPRE2, NAPSA, PMAIP1, PML, PTPRO, SORL1, SSBP3, TGFBR2, TMEM163, TMEM168, UBXN4, VHLL

Column: NIHMS1554664-supplement-Sup_DataSet_6.xlsx-GO_Astro_MS-Unnamed_195
Genes (24): ACTR2, ALOX5AP, CACNA1A, CDK7, DRD3, EFNA1, ETS2, GOLGA2, GSTM3, HMGCS2, HPCA, KIF1C, MCOLN2, NEIL2, PIK3R4, RAD21L1, RDX, RNF222, SKA2, SPOPL, SPTA1, SURF4, TGFB1I1, VPS25

Column: NIHMS1554664-supplement-Sup_DataSet_6.xlsx-GO_Astro_MS-Unnamed_196
Genes (23): ADAM17, ARL8B, ATP8B3, CARS2, CCSAP, CEP57L1, CREB3L1, CTLA4, EXOC4, HSD17B4, ITGAV, LY96, MVB12B, MYO5B, MYOG, NKD1, NPR1, PNPT1, RSAD2, SH3GL1, SIAH1, SYT8, UBR3

Column: NIHMS1554664-supplement-Sup_DataSet_6.xlsx-GO_Astro_MS-Unnamed_197
Genes (22): ANXA6, ARHGAP24, BARD1, CDCA2, CLTC, DRD2, ICOS, ISCA1, KCNE4, KIF1A, LAX1, LDHA, MMS19, PAXBP1, PELI1, PRKAB2, PSRC1, RABGEF1, RNF175, ROBO1, SOD1, STIM1

Column: NIHMS1554664-supplement-Sup_DataSet_6.xlsx-GO_Astro_MS-Unnamed_198
Genes (23): APP, C19orf12, CD200R1, CYP2J2, DOC2A, EPHB1, FADS2, FMN2, GLS2, GREB1L, HNRNPD, HOMER1, IGF2R, INHBA, KIF18B, KIFC2, MIB2, NKD2, RUNX1, S1PR1, SCARB2, SPIRE1, TNNT3

Column: NIHMS1554664-supplement-Sup_DataSet_6.xlsx-GO_Astro_MS-Unnamed_199
Genes (23): AKT1, ANXA1, ARRB2, ATP6V1E1, BBS7, BLOC1S1, C3AR1, CBLIF, CCDC88B, CCR1, CDCA8, FANCM, PARVG, PFKM, PIP4P2, PLK2, SAFB, SEC24D, SHCBP1L, SRC, TOPORS, TRIM21, TWIST1

Column: NIHMS1554664-supplement-Sup_DataSet_6.xlsx-GO_Astro_MS-Unnamed_200
Genes (23): ANXA5, ATP1B1, CCDC40, CCL11, CDK4, CDKN2C, CNOT6L, DYNC1I1, GIT2, GJA1, HOOK3, HTT, ITPR1, KIF3A, PI4K2A, PSAT1, RNASEL, RNF145, SLX4, TCN1, TRIM5, WWP2, ZBTB7B

Column: NIHMS1554664-supplement-Sup_DataSet_6.xlsx-GO_Astro_MS-Unnamed_201
Genes (23): DYNC1H1, EGF, EPHA2, ESPL1, IFIT5, IL31RA, IQGAP1, ISCA1, KCNH1, KIF5C, MDM4, MRPL44, MYO5A, PKN1, PRL, RMND5B, RSPH1, SDS, TAL1, TOP2A, TRIM22, VTI1A, ZFYVE27

Column: NIHMS1554664-supplement-Sup_DataSet_6.xlsx-GO_Astro_MS-Unnamed_202
Genes (23): ARHGEF19, CHD1L, CYP27A1, EGFL7, FZD7, GABRA2, GEM, GMEB1, HCN3, HNF1A, KASH5, MARVELD2, NCKAP1L, PRICKLE1, PRKAA1, REEP4, RNF44, SDS, SLC29A3, SMURF1, TGFB1I1, USP37, UVRAG

Column: NIHMS1554664-supplement-Sup_DataSet_6.xlsx-GO_Astro_MS-Unnamed_203
Genes (23): ARMC5, BCL10, CNIH3, DHX30, INHA, MMRN2, MRPS9, MTCL1, MTO1, NFIA, PNPLA8, RACGAP1, RNF217, SLC25A27, SYCP1, SYK, TBC1D14, TMEM163, TMTC3, UBE2J1, USP44, UVRAG, VPS37A

Column: NIHMS1554664-supplement-Sup_DataSet_6.xlsx-GO_Astro_MS-Unnamed_204
Genes (23): ABCA1, CCN1, CDH13, CNKSR3, DET1, FIGNL1, FNTA, GLS2, GNA12, ISCU, ITGB4, KLHL21, LMO2, LTN1, NEK3, NTRK1, PARP1, PREX1, TGOLN2, TOP1, VEGFB, VPS8, ZNF281

Column: NIHMS1554664-supplement-Sup_DataSet_6.xlsx-GO_Astro_MS-Unnamed_205
Genes (22): ALDH1L2, ANKRD13B, ATF3, CENPW, CKAP2, CNGA3, COQ10A, CSPG4, DZIP3, FURIN, GLUL, KBTBD8, LMO4, MITD1, PMEPA1, RGS14, RPS2, SAR1B, THY1, TLK2, TMC1, VPS4A

Column: NIHMS1554664-supplement-Sup_DataSet_6.xlsx-GO_Astro_MS-Unnamed_206
Genes (23): ATG9A, ATP1A4, CD1D, CELSR2, CLASP2, CYP27A1, ERLIN2, FASTKD4, FOLR2, HEG1, MAP10, MICAL1, MPHOSPH10, MYO7B, NEUROD1, NKD1, PDPK1, PIK3C2B, PJA2, RAB3C, SCN1A, SETDB2, SORBS2

Column: NIHMS1554664-supplement-Sup_DataSet_6.xlsx-GO_Astro_MS-Unnamed_207
Genes (23): ARL6IP5, BORCS5, BRIP1, CD1A, CDKN1A, CLTC, EGLN1, EN1, FAM161A, IGHMBP2, JUP, LARS1, MTHFS, NRSN1, NUP62, PROM2, SPICE1, SUCLA2, TMEFF2, TOB1, TRIM71, UBC, VPS16

Column: NIHMS1554664-supplement-Sup_DataSet_6.xlsx-GO_Astro_MS-Unnamed_208
Genes (23): ABTB3, ATP6V0D1, ATP6V1C1, ATP8A2, B2M, BMP4, CHST12, CSNK1D, CYP27A1, GABARAP, GRB7, IFI16, LEMD3, MRPL47, MYC, NRGN, PGA3, PTPN22, RNF212B, SLIT2, TMEM108, TOPBP1, TRIM59

Column: NIHMS1554664-supplement-Sup_DataSet_6.xlsx-GO_Astro_MS-Unnamed_209
Genes (23): ANPEP, FPGS, HEYL, IL1B, KIF13A, KIF15, KIF5B, LAMTOR5, LEP, MTHFS, MYH8, OTOA, PEDS1, PTPRN2, RNF144A, RPS11, RSAD1, SFRP2, SLC26A1, SYCE3, TICAM2, TRIM65, ZFYVE28

Column: NIHMS1554664-supplement-Sup_DataSet_6.xlsx-GO_Astro_MS-Unnamed_210
Genes (23): AKT1, ALDOB, BRIP1, CHMP4A, FBXO4, FOXA2, GATA2, KLHL3, MRPL50, MYH10, NUMA1, PI4K2A, PITX2, RAD21L1, RPL13A, SCNN1G, SLC26A2, SNCA, TPPP, TRAPPC10, UBE2V1, UBQLN1, YEATS2

Column: NIHMS1554664-supplement-Sup_DataSet_6.xlsx-GO_Astro_MS-Unnamed_211
Genes (22): ALDH1B1, ARK2N, CAMK2D, CENPS-CORT, CHMP1B, COP1, EGR3, EPHA2, FLRT3, FOXQ1, FPGS, GAD2, GNGT2, GRIA1, KCNMA1, MAP6, NUSAP1, POC1A, RFC3, RSPO3, USP30, VPS11

Column: NIHMS1554664-supplement-Sup_DataSet_6.xlsx-GO_Astro_MS-Unnamed_212
Genes (22): ADGRB1, ANK2, ARNT, ATP13A3, BAAT, CD300LG, DAB2, DRAM2, EGFR, GNG8, GRHPR, HSPG2, KIRREL2, KNL1, MAP9, NARS2, PGA5, PINX1, PRNP, SEC13, SNX14, TBX20

Column: NIHMS1554664-supplement-Sup_DataSet_6.xlsx-GO_Astro_MS-Unnamed_213
Genes (21): ALDH1B1, ANAPC1, CA4, CDK7, CHMP4A, CYP2C9, FZD5, GEM, GJC1, HAUS2, HNRNPK, MAP3K7, MRPL15, MYO1H, OAZ3, RPS8, RSPO2, SLC34A2, STEAP2, TSKS, USP53

Column: NIHMS1554664-supplement-Sup_DataSet_6.xlsx-GO_Astro_MS-Unnamed_214
Genes (21): ACTR2, ANTXR2, CCBE1, CHMP1B, CKAP5, CYP2C8, DGKI, DTL, FBH1, FBXL2, FDX1, FLRT1, GLRA3, LACRT, MTF2, NOTCH1, OTX2, RAPGEF6, SKA3, SLC22A11, TPMT

Column: NIHMS1554664-supplement-Sup_DataSet_6.xlsx-GO_Astro_MS-Unnamed_215
Genes (20): ABRAXAS2, ADM, ATG14, CCNH, CCR3, CH25H, DBT, DCAF6, DTX3L, FDX1, GLRA1, GNG4, HTR2B, JAKMIP2, KIF11, LDLRAP1, NSD1, RALB, RMND5A, STC1

Column: NIHMS1554664-supplement-Sup_DataSet_6.xlsx-GO_Astro_MS-Unnamed_216
Genes (21): ATIC, ATP6V0D1, CEP295, CHRNB3, CUZD1, DHX34, DRAM1, HADHB, IL7R, LRPAP1, MEI4, MYO1D, PAK1, PIN1, PRUNE1, SNCA, SQOR, TNFAIP2, TPRG1L, UCHL1, ZNF202

Column: NIHMS1554664-supplement-Sup_DataSet_6.xlsx-GO_Astro_MS-Unnamed_217
Genes (20): ANXA1, ASNSD1, CEP55, CETN1, CHRNA6, COPG2, DUOX1, IL6R, LONRF1, LRPPRC, METTL14, NDEL1, NR2F2, PCSK9, PIP5K1A, PKMYT1, SLC9B2, TBX6, VPS36, ZNF143

Column: NIHMS1554664-supplement-Sup_DataSet_6.xlsx-GO_Astro_MS-Unnamed_218
Genes (20): ATP5MC2, BUB3, CALCOCO2, CIAO2B, CYP19A1, DNA2, EGF, HMGA2, IL13, KIF20B, MON1A, NKD2, PTH1R, RCC2, S100A7, SLC26A7, STYXL1, SV2A, ZFP36L1, ZSCAN21

Column: NIHMS1554664-supplement-Sup_DataSet_6.xlsx-GO_Astro_MS-Unnamed_219
Genes (20): ABCB10, ADORA2A, ARF1, ATP13A2, CACNA1B, CCDC66, CD300LG, CSAD, FGF5, GATA4, ITGB1, KYAT3, MESP1, P2RY12, PLK1, PLK2, PPA2, SH3RF2, TLR3, TMPRSS6

Column: NIHMS1554664-supplement-Sup_DataSet_6.xlsx-GO_Astro_MS-Unnamed_220
Genes (20): ANTXR1, AQP5, ATP6V0D1, BUB1B, CENPE, CYP1B1, DHX9, DRD2, GOLGA2, HADH, LIF, MAP6D1, PCDH15, PLCD1, RHOB, RNF217, SLC27A2, STAM, STAT6, STEAP1

Column: NIHMS1554664-supplement-Sup_DataSet_6.xlsx-GO_Astro_MS-Unnamed_221
Genes (20): ASPSCR1, CALM3, CHMP4C, CYP1A1, CYP2C9, DDX56, E4F1, FBLN7, FES, FREM2, GRIK4, KLHL40, LEF1, PRKRIP1, SHANK2, SMAD3, STX17, VIP, WNT7B, YARS2

Column: NIHMS1554664-supplement-Sup_DataSet_6.xlsx-GO_Astro_MS-Unnamed_222
Genes (20): APOD, ATP6V1G1, BRIP1, BRSK1, CTNNB1, CTSB, CYP1A2, CYP2C8, DLG5, ETFBKMT, KNCN, LIMD1, LRRC4, MTDH, NEDD1, NKX3-1, NLGN1, RNF111, SCN2B, SKA2

Column: NIHMS1554664-supplement-Sup_DataSet_6.xlsx-GO_Astro_MS-Unnamed_223
Genes (20): ARPP19, C9orf72, CACNA1C, CEP57L1, DNA2, EXT2, FGFR4, MUC17, NCOR1, NDUFA9, PDPN, PHLDB2, PLAA, SEMA4A, SEPTIN2, SP2, SYCP3, TMEM184A, TOR1B, UBXN11

Column: NIHMS1554664-supplement-Sup_DataSet_6.xlsx-GO_Astro_MS-Unnamed_224
Genes (20): ADAMTS12, ANK3, AOX1, BRCA2, CASP1, CDKN2D, CLTC, E4F1, HCRT, ITGAM, LPP, LRSAM1, MMAB, MX2, RGS14, TCF4, TOR1A, UBAP1, VCAM1, ZFAND2B

Column: NIHMS1554664-supplement-Sup_DataSet_6.xlsx-GO_Astro_MS-Unnamed_225
Genes (20): ADAM17, AJUBA, AKAP6, ALCAM, ATM, DDR2, DLL1, FNBP1L, GAS2L1, IDH1, KIF12, MARCHF8, OSBPL1A, RBPJ, RNF166, RPS3A, SEPTIN12, STX5, SUOX, UMOD

Column: NIHMS1554664-supplement-Sup_DataSet_6.xlsx-GO_Astro_MS-Unnamed_226
Genes (20): ADRA2A, ARHGAP26, ATP6V1G1, CCAR2, CKAP2L, ETFA, GRID2, HADH, KATNB1, KIF18B, MAP3K3, PEF1, PFKL, PIP4P1, POU4F1, PTF1A, RAB1A, S1PR1, SNX6, VANGL2

Column: NIHMS1554664-supplement-Sup_DataSet_6.xlsx-GO_Astro_MS-Unnamed_227
Genes (20): AMN, ANXA7, ATP1A1, BMPR2, CHRNA10, CLTC, CNST, CYP11A1, DSCC1, FAM161A, FBXW5, FGG, FOXI1, G3BP1, GJA1, KATNA1, KCNK13, NDUFA9, PIP4K2A, WDTC1

Column: NIHMS1554664-supplement-Sup_DataSet_6.xlsx-GO_Astro_MS-Unnamed_228
Genes (20): ADGRG1, CDK1, CDKN1C, FGB, FOXO1, GAREM1, GNA12, GRIA4, HHEX, HPS6, KIF13A, KIF24, MGST3, POLG, PRKCI, PSMD4, RNF185, SDSL, TGFA, THAP11

Column: NIHMS1554664-supplement-Sup_DataSet_6.xlsx-GO_Astro_MS-Unnamed_229
Genes (20): ADAM8, ARNT, CBFA2T3, DNAAF1, EGFR, GABARAPL1, GCSH, GPD1L, MAPT, MMAB, MYO7A, NUDCD2, PLEKHF1, PRDM15, PTEN, SLC2A2, STAT3, SYNPR, TNFSF12, UBR1

Column: NIHMS1554664-supplement-Sup_DataSet_6.xlsx-GO_Astro_MS-Unnamed_230
Genes (20): AMFR, APOE, B2M, CHP1, CLRN1, FABP1, FXYD2, GJA1, GSX1, ITGB3, KIF2C, PKLR, PRNP, RNF144A, RPL7A, SUOX, TADA3, TMBIM6, TP53, WNT7A

Column: NIHMS1554664-supplement-Sup_DataSet_6.xlsx-GO_Astro_MS-Unnamed_231
Genes (19): APOC1, AQP4, CATSPER3, CPA3, CSAD, DEGS1, JAKMIP3, KIF23, KLF13, NUF2, PLB1, RHOC, RSU1, SHCBP1, SIRT3, UBE2J2, VPS33A, VPS39, ZFP36L2

Column: NIHMS1554664-supplement-Sup_DataSet_6.xlsx-GO_Astro_MS-Unnamed_232
Genes (19): CAPN5, DAG1, DYNC2LI1, ENSA, FZD7, GJA1, HDAC3, PDIA3, PYCR2, SAXO2, SCN3A, SLC27A1, SLC6A20, SLC9B2, SOD1, SORD, SP7, UBQLN4, VPS37B

Column: NIHMS1554664-supplement-Sup_DataSet_6.xlsx-GO_Astro_MS-Unnamed_233
Genes (19): ABCG5, DAB2, DUOX2, HEG1, IQCB1, LRRK2, MAS1, MRPL24, PAK1, POGZ, PSMC2, RAB8A, SLC25A27, SLC9B2, STXBP5, THNSL2, TIAM1, ULK3, ZNF692

Column: NIHMS1554664-supplement-Sup_DataSet_6.xlsx-GO_Astro_MS-Unnamed_234
Genes (19): ARL8A, ATAD1, CASQ1, CCNF, CEBPB, F2RL2, GADL1, HDC, JUP, KIF19, MAP1LC3B, MLLT1, NODAL, PID1, RPS3, SCOC, SNCG, SYTL3, UBXN6

Column: NIHMS1554664-supplement-Sup_DataSet_6.xlsx-GO_Astro_MS-Unnamed_235
Genes (19): ARNT2, CACNA2D1, CD34, CLTC, ETFA, HYOU1, KIF11, LPCAT1, MMP14, MYO18A, MZT2A, RHOB, SAG, SCD5, SLC30A8, SLC6A18, TARS2, UBXN1, WDR81

Column: NIHMS1554664-supplement-Sup_DataSet_6.xlsx-GO_Astro_MS-Unnamed_236
Genes (19): CD320, CEP85, CXADR, CYP11A1, DEFA5, ENOPH1, FZD1, ITGB1, KIF20B, LONRF1, MCL1, MYO6, OVOL1, RALB, RMC1, SELP, SLC29A4, SYVN1, TNKS

Column: NIHMS1554664-supplement-Sup_DataSet_6.xlsx-GO_Astro_MS-Unnamed_237
Genes (19): ANKZF1, CBR4, CEP19, CYP1A1, DIXDC1, DNA2, DYNC1LI1, FLCN, GMFG, MRPL9, MYO5A, NPC1, RAB4A, SKI, SLC4A2, SP3, TMEM184A, TNK1, WNT7A

Column: NIHMS1554664-supplement-Sup_DataSet_6.xlsx-GO_Astro_MS-Unnamed_238
Genes (19): ADGRE1, BHMT, CCNA2, CKAP5, CYP1A2, GRHL3, KCNC2, LARP1, LATS1, MYH6, PIEZO2, PYCR2, RAB31, RELA, SMARCAL1, STT3B, TP53, TWF1, VDAC2

Column: NIHMS1554664-supplement-Sup_DataSet_6.xlsx-GO_Astro_MS-Unnamed_239
Genes (19): ADAM17, AMOTL1, CNOT8, ESRRA, GLYR1, GRIA1, KDF1, LGSN, MRPS5, MYO1C, OLA1, RNF207, RPTOR, RYBP, SFRP2, SFTPC, SH3BP5, SLC18A2, TRAF6

Column: NIHMS1554664-supplement-Sup_DataSet_6.xlsx-GO_Astro_MS-Unnamed_240
Genes (19): AMN, CENPE, CYP39A1, DST, DUS3L, DYNLT1, HES3, IL12A, KIF13B, LIPT1, LRRC4B, PSMD6, RMDN1, SH3RF2, SLC26A2, SVOP, TRIM65, WNT9B, YES1

Column: NIHMS1554664-supplement-Sup_DataSet_6.xlsx-GO_Astro_MS-Unnamed_241
Genes (19): ARL14EP, CDCA5, CLEC14A, DCHS1, DNM3, GNAQ, HSPD1, KIF21A, NSG1, PSPH, RAB8B, RCHY1, SIRT3, STAT5B, STC1, SUPV3L1, VPS25, WDR45B, WDR73

Column: NIHMS1554664-supplement-Sup_DataSet_6.xlsx-GO_Astro_MS-Unnamed_242
Genes (19): ABHD10, ANAPC10, CETN1, CYP4B1, ERLIN2, GNG7, KCNMA1, MVB12A, OPA1, PHKG2, PIF1, PRKCB, RAX2, SCNN1G, SFTPB, STRA8, TADA1, TNNI1, ZCCHC9

Column: NIHMS1554664-supplement-Sup_DataSet_6.xlsx-GO_Astro_MS-Unnamed_243
Genes (19): ABCC12, AKT1, AMT, CREG1, GHRL, GJA1, HOXB13, KLHL40, MYO1A, NCAPG2, NPAS4, PARM1, PPP1R1B, PRC1, PTGES2, RNF180, TBL1XR1, TMED3, UMODL1
